Paper: PMC12892894 (part 2 of 2)
Gene lists read by software from the paper's tables and supplementary files (Rummagene). Names were converted to human gene symbols, whatever the organism studied; row order is not kept.

Column: jciinsight-11-197008-s012.xlsx-DFCI190F-Unnamed_140; jciinsight-11-197008-s012.xlsx-DFCI190Ad-Unnamed_140
Genes (7): MYADM, SRPK1, TET1, TMEM201, ARID1A, USP17L2, LILRA3

Column: jciinsight-11-197008-s012.xlsx-DFCI190F-Unnamed_158; jciinsight-11-197008-s012.xlsx-DFCI190Ad-Unnamed_158
Genes (176): HABP2, INTS6L, RFX4, ADIPOR1, CCDC136, COL17A1, RGS7, FIGN, BHLHE23, FMN2, AGBL3, WFIKKN1, SUFU, LASP1, NEK1, JMJD4, PHYKPL, SHISA5, TMIGD3, SLC38A6, TTF2, GRIP1, COL4A2, PLCH1, JAKMIP2, TTLL3, GAPDH, HNRNPU, MXI1, PRR14L, PPP1R7, LRRC8A, MCM3AP, BPTF, BMPER, TMEM201, F7, PROSER1, PTK2, PDE6A, IL3RA, TXNDC8, TBCK, MTARC1, PCNT, NFASC, KCNQ2, SEMA4D, USP17L2, MDN1, DDIAS, SLC8A3, SMCR8, GORAB, ADAMTSL1, ACTN3, PKMYT1, DCST1, FOCAD, HSF4, CDC42BPB, HCRTR1, POTEF, SHOC2, BLK, HOMER1, NLRP12, C1S, ADAMTS2, PLEC, TTBK1, FANCE, PKHD1L1, MTMR8, SEMA3A, RANBP2, TBR1, LANCL3, XIRP2, TM7SF3, GPRIN2, MUC2, CCKBR, SPATA18, EFCAB12, ZMYM6, ASPM, CPLANE1, ITPR3, TP53, ZNF462, OSMR, L1CAM, DOP1A, MALRD1, FAT1, CDC20B, CR1, MYADM, ITGB2, RAB18, FOXK2, LRRC14, CACNA1F, SRPK1, MUC4, MYO3B, ABCA12, KIF20B, DDHD1, SYNGAP1, CTNNA2, ARRB1, GPR25, SMG6, ARID1A, HOXD10, RTL4, MIPEP, OR51A7, CTCFL, CLDN14, SLC4A1, NRAP, MEX3B, TTN, MRPL13, MOG, ENO1, EIF4G1, CSRP1, GDPD3, NBN, ARB2A, OR2T4, TBP, VPS13C, MTUS1, PPIP5K2, NVL, SCAMP1, RBM28, SMURF2, ANKK1, COL11A2, TM9SF4, CLK1, PTPN13, GMEB2, PTEN, STRIP2, CDH1, ZDBF2, SEMA7A, PPL, RIPPLY3, MOCS1, ZEB1, R3HDM2, EDA2R, TET1, DNAH17, CSMD2, REEP6, STIP1, DLD, NKIRAS2, CCNB3, CLOCK, MYH4, TSC22D2, ADAMTS16, LRIT2, ABCB6, SLC39A12, DGKD

Column: jciinsight-11-197008-s012.xlsx-DFCI190F-Unnamed_159; jciinsight-11-197008-s012.xlsx-DFCI190Ad-Unnamed_159
Genes (202): CTNNA2, ZNF853, COL4A2, CDC42BPB, SEMA7A, LPO, ADAMTS2, ADAMTS16, MINAR1, RAB18, STRIP2, CLK1, SHISA5, GDPD3, GPR25, SLC25A53, CLOCK, RAP1GAP2, CDC20B, CDH1, USP17L2, CSMD2, ZMYM6, BMPER, PKD1L2, FMN2, ZNF462, ACTN3, COL17A1, PLCH1, SCAMP1, ARB2A, LANCL3, ARID1A, HOXD10, ZFP36, KIF20B, PRR14L, LILRA3, PTPN13, NPY2R, ECSCR, TBCK, FAT1, LRRC14, HCRTR1, CSRP1, ENO1, INTS6L, PKMYT1, GAPDH, ITGB2, SEMA3A, MOCS1, STIP1, XIRP2, RGS7, JMJD4, SLC8A3, MUC4, MMP20, ANKK1, KCNQ2, DLD, RBM28, HNRNPU, DOP1A, MALRD1, CCDC136, DGKD, NRAP, WFIKKN1, NVL, PROSER1, BHLHE23, CR1, ARRB1, NBN, EPOR, PPP1R7, VPS53, GMEB2, OR2T4, SEMA4D, TTF2, PTK2, FIGN, F7, DCST1, PDE6A, PKHD1L1, DDHD1, SLC4A1, SHOC2, JAKMIP2, CILP2, NKIRAS2, PPIP5K2, PPL, OSMR, VPS13C, CCNB3, ZNF627, TBP, MEX3B, ZEB1, TM9SF4, AGBL3, TTLL3, RIPPLY3, CCKBR, COL11A2, TM7SF3, GPRIN2, RANBP2, EDA2R, MRPL13, MTMR8, TET1, MTUS1, L1CAM, IL3RA, FANCE, CPLANE1, MCM3AP, SMURF2, TP53, SLC39A12, ABCA12, GRIP1, LRRC8A, ADORA3, CACNA1F, POTEF, MDN1, ADAMTSL1, TAOK1, MIPEP, SYNGAP1, SLC38A6, TBR1, MTARC1, REEP6, FOCAD, TSC22D2, PLEC, C1S, BLK, HSF4, ADAMTSL5, SMCR8, SMG6, ITPR3, FCHO1, RFX4, MUC2, MYADM, HOMER1, MS4A12, LRIT2, LASP1, HABP2, ADIPOR1, DDIAS, ZNF821, OR51A7, CTCFL, PPFIA2, ABCB6, GORAB, NLRP12, BPTF, FOXK2, RTL4, TRMT5, TTN, NACC1, MYO3B, SUFU, SRPK1, EIF4G1, PHYKPL, MOG, ZDBF2, CLDN14, NEK1, MYH4, PCNT, CDK5RAP3, EFCAB12, PTEN, R3HDM2, TTBK1, TMEM201, DNAH17, ASPM, MXI1, RYR1, SPATA18, FBN3, TXNDC8, NFASC

Column: jciinsight-11-197008-s012.xlsx-DFCI190F-Unnamed_187; jciinsight-11-197008-s012.xlsx-DFCI190Ad-Unnamed_187
Genes (127): MINAR1, CLK1, HOMER1, ZMYM6, ITGB2, FIGN, GMEB2, TMEM201, RTL4, ZDBF2, TTF2, POTEF, RFX4, TTBK1, CTCFL, GPRIN2, OSMR, CCNB3, ENO1, ITPR3, TSC22D2, TM9SF4, MOG, MTUS1, CDH1, ADAMTS2, REEP6, PLEC, DOP1A, HNRNPU, LANCL3, PTEN, TBP, MMP20, SHOC2, FAT1, CDC20B, LASP1, PKD1L2, RIPPLY3, RGS7, HCRTR1, ADIPOR1, CACNA1F, NLRP12, SYNGAP1, RANBP2, XIRP2, AGBL3, NRAP, JAKMIP2, PDE6A, CSMD2, CPLANE1, TAOK1, MALRD1, DDIAS, COL4A2, NVL, PCDHA10, IL3RA, GDPD3, BHLHE23, RAP1GAP2, DDHD1, SMURF2, ARRB1, MRPL13, SLC8A3, MS4A12, MGAM2, PROSER1, TXNDC8, LRRC8A, RBM28, FANCE, GAPDH, SMG6, LRIT2, TMIGD3, ZNF627, TBR1, PRR14L, PPIP5K2, MUC2, EDA2R, FCHO1, LVRN, DNAH17, ADAMTS16, GORAB, TBCK, EPOR, R3HDM2, MXI1, L1CAM, OR51A7, NKIRAS2, MDN1, PHYKPL, STRIP2, CSRP1, ADAMTSL5, FOXK2, ASPM, ZNF821, F7, EIF4G1, HOXD10, ZEB1, ABCB6, NEK1, CTNNA2, BMPER, TP53, CDC42BPB, ARB2A, MYO3B, DCST1, TM7SF3, LRRC14, GPR25, MUC4, ZNF487, KIF20B, HABP2, FBXL8

Column: jciinsight-11-197008-s012.xlsx-DFCI190F-Unnamed_238; jciinsight-11-197008-s012.xlsx-DFCI190Ad-Unnamed_238
Genes (128): CSRP1, MXI1, ARRB1, L1CAM, FANCE, ZDBF2, ZNF821, NLRP12, MUC2, CSMD2, NEK1, SMG6, ASPM, EPOR, RFX4, ZNF627, JAKMIP2, FOXK2, LRRC14, TTBK1, SLC8A3, HCRTR1, TMEM201, LASP1, SLC25A53, PPIP5K2, FBXL8, STRIP2, ADAMTSL5, ZNF487, CPLANE1, BMPER, PCDHA10, ABCB6, ITPR3, NKIRAS2, PKD1L2, MS4A12, R3HDM2, EDA2R, SYNGAP1, MUC4, DDIAS, COL4A2, CTCFL, MALRD1, IL3RA, CCNB3, CACNA1F, F7, XIRP2, RTL4, RIPPLY3, KIF20B, RBM28, RANBP2, MYH4, DCST1, FCHO1, HOXD10, DOP1A, FAT1, ADIPOR1, MDN1, EIF4G1, CDC20B, MTUS1, PROSER1, DNAH17, LRIT2, LANCL3, CDH1, TBR1, NRAP, CDC42BPB, HABP2, CLK1, GPRIN2, ZMYM6, GAPDH, TXNDC8, DDHD1, TM9SF4, TTF2, PRR14L, GORAB, ARB2A, MMP20, REEP6, MYO3B, MRPL13, ZEB1, TBCK, ITGB2, PHYKPL, LILRA3, TBP, SMURF2, HOMER1, HNRNPU, AGBL3, GDPD3, MINAR1, ADORA3, GMEB2, OR51A7, POTEF, ENO1, LRRC8A, TP53, RAP1GAP2, PTEN, PDE6A, TAOK1, TM7SF3, GPR25, RGS7, SHOC2, ADAMTS2, FIGN, BHLHE23, MOG, OSMR, ADAMTS16, PLEC, NVL, CTNNA2, TSC22D2

Column: jciinsight-11-197008-s012.xlsx-DFCI283F-Supplementary_Table_S3_Whole-exome_sequencing_results_of_tSCLC_cell_lines_DFCI283F; jciinsight-11-197008-s012.xlsx-DFCI283Ad-Supplementary_Table_S3_Whole-exome_sequencing_results_of_tSCLC_cell_lines_DFCI283Ad
Genes (253): FSD1L, PDP1, TBC1D22A, DIP2B, MAGEC3, NFASC, COL22A1, LY6H, PCDH17, WSCD1, DIP2C, PRRG1, RPS6KA3, ADGRV1, GTPBP6, CELSR1, SPSB4, DDX47, SIPA1L3, FYCO1, PPP1R26, BRWD3, PCNX2, PYGB, GLI1, KCNN4, ARHGAP22, TRMO, MMP16, ARHGEF33, COL5A3, FAM53C, MAP4K1, RAD51D, KHDRBS2, ASPG, PRR14L, TRPC4, BLM, EPB41L2, ZNF528, ASTN1, DCST1, SYNGR1, TNR, WDTC1, PWWP3B, GAL3ST3, PIK3CA, COL4A2, TXNDC12, RBPJ, HS3ST6, LRRC8B, ASH1L, COL12A1, UBN2, ZNF43, ADAMTS2, OR5AN1, GRM1, LRTM3, POPDC1, TRPM8, ERCC6L2, ELAVL1, KCNQ5, P2RY8, NOP56, BTBD16, WDR70, MAGT1, AKAP11, AOPEP, VSTM2A, KRT34, ROR1, SLC24A3, SETX, BCL11B, EXOC7, PCDHGA9, ZNF804A, BAALC, SPATA13, SPANXD, S100A3, ARHGEF10L, IFT122, DYNC1H1, C1orf226, OBSL1, ACTG1, ADAMTS5, MPZ, DNAH17, TLE6, ARAF, ELP1, CD8A, SPG11, HCFC1, AIG1, ADGRL2, EPN3, AUP1, ZFR, METRNL, TRPA1, OR10X1, TSHR, ACSM5, SLC4A4, NOX4, HEATR4, EPHA2, DNM3, DAXX, CLCNKB, PARP1, GLI2, TSNARE1, ZNF135, MROH8, EHD2, KCNJ4, EGFLAM, FCGRT, TAOK2, IFFO1, INHBA, PCMTD1, OR1G1, AKAP1, PTPRQ, CAMK2B, TET3, GPR149, NLRP3, SV2B, SLC22A1, EGFR, MYOM2, KCNT1, NAALADL2, NOTCH1, USP26, AMOTL1, PDE4DIP, MROH5, ABCC9, KYNU, RBM19, MYO16, NT5C1A, OR5P3, FBRS, ZBTB43, RNMT, CAMKMT, LPA, TTC23, MICU1, PCDHGC5, TRAF3IP3, ZNF766, COL27A1, SRRT, CHGB, P2RY4, MLXIPL, MACF1, TENM3, ZNF559, OBSCN, TP53, TEC, PLEC, ANKRD33B, ZER1, HSD17B2, C2orf69, ADAMTS9, SLIT2, AMPD2, CASP2, VWA5B1, GRIN2A, RYR3, CHEK2, ARHGEF17, RHBDD3, SCN3A, TIAM1, PAPPA2, CDC42BPG, LSG1, WBP11, NXF3, EDRF1, CCN4, DST, AXIN1, H4C1, ITSN2, TOPAZ1, TTN, IL13RA1, PCDH19, GFUS, CD200, LTBR, DIDO1, CTNND2, COL20A1, MUC5AC, CDH22, LILRA5, AKAP6, MED26, CLYBL, SLC35F5, RNPC3, STAG3, SELENOM, LTB4R, KIF4A, THBS3, HOXA2, MAGEB3, WHR1, HRNR, ZFP62, DNAJC16, TNC, NEURL1, SLC2A4RG, TMEM43, WDR49, AK2, CEACAM8, SYNJ2, TRAM2, FAM170B, MUC17, SF3A3, LECT2, CRX, DTNA, TPCN2, CFAP20DC, CLK2, DAAM1

Column: jciinsight-11-197008-s012.xlsx-DFCI283F-Unnamed_140; jciinsight-11-197008-s012.xlsx-DFCI283Ad-Unnamed_140
Genes (9): EPHA2, STAG3, HS3ST6, CLK2, ARHGEF17, RNMT, OBSCN, AKAP1, SYNGR1

Column: jciinsight-11-197008-s012.xlsx-DFCI283F-Unnamed_158; jciinsight-11-197008-s012.xlsx-DFCI283Ad-Unnamed_158
Genes (215): TRAF3IP3, LRTM3, AOPEP, MAGEC3, SLIT2, ASPG, MROH5, AKAP1, ELP1, CELSR1, PCMTD1, DIP2B, SPSB4, CHGB, OR5P3, MUC5AC, EDRF1, CHEK2, HSD17B2, SLC24A3, GRM1, SLC2A4RG, EGFLAM, TET3, COL4A2, ADGRL2, TRAM2, DNAJC16, ZBTB43, CASP2, TRPC4, CCN4, WDTC1, NAALADL2, TSHR, SYNGR1, ADAMTS2, AXIN1, CLCNKB, GRIN2A, FBRS, KHDRBS2, HEATR4, NOX4, CFAP20DC, TTN, C1orf226, DDX47, IFT122, VSTM2A, LTB4R, FSD1L, LPA, DIDO1, SLC22A1, KIF4A, ABCC9, LY6H, ROR1, ASTN1, WDR70, SPG11, BTBD16, PLEC, COL22A1, MUC17, COL12A1, TAOK2, TOPAZ1, CDC42BPG, FYCO1, GLI2, ITSN2, HOXA2, GFUS, SLC35F5, TRMO, OR5AN1, TXNDC12, COL20A1, WBP11, KCNJ4, THBS3, NFASC, DST, TBC1D22A, KYNU, P2RY8, RHBDD3, CD8A, ARHGEF33, PWWP3B, AKAP11, PCDH17, MMP16, DAAM1, BLM, TRPA1, EPB41L2, CLK2, S100A3, MLXIPL, SEPTIN9, ARHGAP22, OR1G1, AK2, CAMK2B, AUP1, C2orf69, GPR149, STAG3, POPDC1, KRT34, FAM170B, MAGT1, VWA5B1, LECT2, BCL11B, PARP1, NLRP3, TENM3, COL5A3, DIP2C, SIPA1L3, ADGRV1, ARHGEF10L, ZNF528, SYNJ2, HCFC1, BAALC, HS3ST6, PDE4DIP, OBSL1, PAPPA2, ERCC6L2, NT5C1A, ARAF, HRNR, SPANXD, INHBA, DCST1, KCNT1, EPHA2, MAGEB3, WHR1, PRRG1, TLE6, CAMKMT, NOTCH1, TNR, PTPRQ, PRR14L, FAM53C, PCDH19, RNMT, PYGB, MACF1, PPP1R26, CDH22, SCN3A, TNC, CTNND2, TIAM1, AMPD2, ZER1, CLYBL, DNAH17, COL27A1, USP26, SPATA13, AIG1, ARHGEF17, PCNX2, DTNA, ADAMTS5, TEC, ZNF559, IL13RA1, SETX, PIK3CA, ZFR, P2RY4, MPZ, RBPJ, SF3A3, KCNQ5, GTPBP6, CD200, SV2B, IFFO1, LRRC8B, RPS6KA3, OBSCN, AKAP6, RAD51D, EXOC7, TP53, SLC4A4, TPCN2, ACTG1, WDR49, MICU1, RNPC3, ZNF43, ADAMTS9, LILRA5, ACSM5, MYOM2, PDP1, ZNF804A, TMEM43, MYO16, ASH1L, MROH8, TRPM8

Column: jciinsight-11-197008-s012.xlsx-DFCI283F-Unnamed_159; jciinsight-11-197008-s012.xlsx-DFCI283Ad-Unnamed_159
Genes (236): P2RY8, TNR, IFT122, HSD17B2, DCST1, KCNT1, ARAF, KIF4A, MYO16, HCFC1, ASPG, WDTC1, TAOK2, ASH1L, ZNF766, ARHGAP22, MUC17, PCDH17, COL20A1, C2orf69, MACF1, IL13RA1, EGFLAM, FYCO1, DDX47, LRTM3, EPB41L2, THBS3, SV2B, SEPTIN9, BLM, ZNF528, TP53, PYGB, AKAP11, DNAJC16, CLCNKB, LPA, CAMKMT, RYR3, KCNQ5, PCNX2, VWA5B1, ARHGEF10L, AMPD2, WDR49, ACTG1, OR5P3, COL5A3, NAALADL2, FAM170B, CDC42BPG, ABCC9, PTPRQ, PDE4DIP, HS3ST6, AOPEP, NT5C1A, CRX, PDP1, SLC4A4, ASTN1, SLC24A3, ROR1, GAL3ST3, AMOTL1, USP26, ZER1, PCDH19, TSNARE1, NLRP3, TBC1D22A, S100A3, ZFR, TRAF3IP3, LY6H, DIDO1, TRMO, HOXA2, PIK3CA, RPS6KA3, C1orf226, OBSCN, POPDC1, AKAP1, TIAM1, KCNN4, MAGT1, MICU1, CASP2, CDH22, TNC, CCN4, ZNF559, PCMTD1, EDRF1, H4C1, CAMK2B, MLXIPL, RBM19, OR5AN1, EPHA2, COL22A1, DAAM1, EXOC7, MYOM2, TRPA1, ELP1, ARHGEF33, MMP16, GLI2, CLYBL, CLK2, KCNJ4, DTNA, SLC22A1, SPG11, SLIT2, CELSR1, ARHGEF17, ADAMTS9, MPZ, MUC5AC, ELAVL1, HRNR, SETX, PRRG1, P2RY4, GLI1, TEC, PWWP3B, OR1G1, LTB4R, COL27A1, RNPC3, TRPC4, AIG1, TRPM8, CFAP20DC, MROH5, STAG3, BTBD16, KHDRBS2, MED26, TSHR, RBPJ, LRRC8B, AXIN1, TTN, WDR70, MAP4K1, ITSN2, FBRS, AK2, TRAM2, OR10X1, TET3, BAALC, DIP2C, IFFO1, DST, SCN3A, NOX4, SLC35F5, TXNDC12, SYNJ2, ADGRL2, ZNF804A, ZBTB43, NFASC, LILRA5, GRIN2A, GFUS, RNMT, SPSB4, MROH8, PRR14L, PAPPA2, WHR1, PARP1, SPANXD, CHEK2, CD8A, OBSL1, SYNGR1, ERCC6L2, VSTM2A, COL4A2, LECT2, AUP1, KYNU, EPN3, ZFP62, RAD51D, SPATA13, TOPAZ1, NOTCH1, DNAH17, ZNF43, FAM53C, COL12A1, GPR149, DIP2B, CD200, RHBDD3, WBP11, FCGRT, CTNND2, ADAMTS5, GTPBP6, FSD1L, TMEM43, SF3A3, TENM3, SLC2A4RG, EHD2, TLE6, LTBR, GRM1, WSCD1, TPCN2, SIPA1L3, BCL11B, PLEC, MAGEB3, KRT34, CHGB, ADAMTS2, ADGRV1, ACSM5, AKAP6, ZNF135, PPP1R26, HEATR4, INHBA, MAGEC3

Column: jciinsight-11-197008-s012.xlsx-DFCI283F-Unnamed_187; jciinsight-11-197008-s012.xlsx-DFCI283Ad-Unnamed_187
Genes (148): AKAP6, EDRF1, BLM, MPZ, MSH5, TTN, CD200, SETX, PCNX2, COL20A1, TSNARE1, CLK2, ZNF135, KCNQ5, MED26, AXIN1, CHGB, GLI2, CLCNKB, TRMO, SPATA13, DIP2C, TENM3, S100A3, MACF1, TLE6, ADAMTS5, CAMK2B, ZFR, TIAM1, KCNT1, ZNF43, TEX36, C1orf226, VWA5B1, NOX4, MYOM2, MAP4K1, TNC, PPP1R26, FYCO1, WSCD1, CD8A, TNR, ASH1L, OR1G1, AKAP1, OBSL1, INHBA, ELP1, ZER1, LRRC8B, ASPG, SF3A3, BTBD16, SYNJ2, EHD2, CTNND2, GPR149, LY6H, ZNF766, FAM53C, HCFC1, MMP16, POPDC1, CLYBL, FAM170B, HSD17B2, TRPA1, RNPC3, ZNF528, EGFLAM, DAAM1, LILRA5, THBS3, TEC, SPANXD, MUC17, AMOTL1, COL27A1, AOPEP, ARAF, GLI1, ASTN1, ARHGEF10L, KCNN4, IL13RA1, ITSN2, OR5P3, BAALC, EPHA2, SLC24A3, KCNJ4, ZNF804A, HEATR4, TRPC4, PRR14L, SCN3A, PCDH19, TSHR, MAGT1, ABCC9, ERCC6L2, EPB41L2, DIP2B, TRAF3IP3, C2orf69, MYO16, TP53, SLIT2, IFFO1, MICU1, SPSB4, CRX, VSTM2A, LTB4R, SLC2A4RG, KIF4A, WDR49, PWWP3B, SLC22A1, CCN4, TRAM2, ARHGEF17, ADAMTS9, CDH22, ZBTB43, PIK3CA, GRIN2A, TOPAZ1, NAALADL2, PCMTD1, PARP1, KYNU, ADGRV1, FSD1L, CFAP20DC, DDX47, KHDRBS2, PYGB, AKAP11, LPA, EPN3, FBRS, DNAJC16, WHR1, ACTG1, ELAVL1

Column: jciinsight-11-197008-s012.xlsx-DFCI283F-Unnamed_238; jciinsight-11-197008-s012.xlsx-DFCI283Ad-Unnamed_238
Genes (148): EGFLAM, BAALC, CLYBL, C2orf69, BLM, KHDRBS2, EPB41L2, OR5P3, DDX47, AXIN1, DNAJC16, GLI1, WHR1, CCN4, CAMK2B, OR1G1, SPSB4, TNC, TEX36, VWA5B1, CLK2, COL20A1, LPA, MUC17, CLCNKB, NOX4, PPP1R26, WSCD1, TRMO, PYGB, DIP2B, HSD17B2, PIK3CA, IFFO1, S100A3, CD8A, MMP16, SLIT2, PWWP3B, HCFC1, FYCO1, SF3A3, SLC22A1, TRAM2, ZER1, KIF4A, ARHGEF17, ITSN2, SPANXD, OR10X1, C1orf226, GLI2, LY6H, PCNX2, ACTG1, SETX, FBRS, EHD2, EDRF1, LTB4R, MICU1, PARP1, CTNND2, ARHGEF10L, EPN3, MYO16, GRIN2A, TNR, TRAF3IP3, PCDH19, ZNF804A, MED26, MACF1, DIP2C, MAGT1, ELP1, OBSL1, CHGB, TRPA1, MPZ, MAP4K1, AKAP1, TP53, NAALADL2, COL27A1, ASTN1, KYNU, KCNJ4, TLE6, AKAP11, ADAMTS9, TEC, ABCC9, VSTM2A, LILRA5, CD200, AMOTL1, SCN3A, CRX, TSHR, KCNN4, ZNF766, MYOM2, GPR149, ZNF43, DAAM1, CDH22, TOPAZ1, FAM170B, WDR49, POPDC1, MSH5, KCNT1, RNPC3, ADGRV1, TRPC4, SLC24A3, KCNQ5, EPHA2, HEATR4, AOPEP, SPATA13, BTBD16, IL13RA1, TTN, TSNARE1, ASPG, ARAF, PCMTD1, ZBTB43, ASH1L, ZNF135, SLC2A4RG, ELAVL1, AKAP6, SYNJ2, CFAP20DC, ZFR, TIAM1, ZNF528, LRRC8B, FSD1L, FAM53C, THBS3, ERCC6L2, INHBA, ADAMTS5, PRR14L
